Paper: PMC5072555
Source: Rummagene, which extracts columns of genes from supplementary tables. Genes are given as human symbols even where the study used another organism, and not in the table's order.

Column: pone.0164292.s002.docx-0-Primers
Caption: For a overview of the primers used, see the supplements (**S1 Table**)  An overview of the primers used for the validation with qPCR.(DOCX)  Click here for additional data file
Genes (8): B2M HLA-A IRF1 NLRC5 RPL13 RPS11 TAP1 TAP2

Column: pone.0164292.s006.docx-0-
Caption: the correlations between the HLA genes and TAP1, CIITA, IRF1, and NLRC5 (Spearman correlations, **S5 Table**)  qPCR confirmation of the correlations found with the Illumina data, between expression values of HLA regulator genes and TAP1/TAP2, with HLA genes.(DOCX)  Click here for additional data file
Genes (5): CIITA IRF1 NLRC5 TAP1 TAP2

Column: pone.0164292.s007.docx-0-Marker
Caption: as well as of most of the peptide-loading machinery genes and transcription regulation genes (**S6 Table**)  Changes in mean expression of gene expression levels for markers identifying infiltrating cells, HLA genes, HLA regulator genes, peptide-loading machinery genes, and cytokines.The gene-expression was determined with the Illumina array in 12 primary human uveal melanoma/metastases and their corresponding xenograft in a mouse.(DOCX)  Click here for additional data file
Genes (27): B2M CCL2 CD163 CD3D CD3E CD4 CD68 CD8A CD8B CIITA HLA-A HLA-B HLA-DQA1 HLA-DQA2 HLA-DRA IFNG IRF1 IRF2 IRF8 NLRC5 PDIA3 TAP1 TAP2 TGFB1 TGFB2 TGFB3 TNF
